Paper: PMC4613816
Source: Rummagene, which extracts columns of genes from supplementary tables. Genes are given as human symbols even where the study used another organism, and not in the table's order.

Column: NIHMS669420-supplement-3.docx-0-Gene
Caption: SYBR Green Supermix (Bio-Rad, Hercules, CA, USA). Primers used for qRT-PCR are provided in **Supplementary Table 3**
Genes (121): ABCA1, ABHD17A, AHNAK2, ANXA1, ASNS, ATF4, ATP13A2, ATP6V0C, BHLHE40, BMF, BMP4, C1QL1, C1orf35, CAV1, CCDC34, CCDC85B, CCN2, CEBPB, CEMIP2, CHAC1, CITED2, CLDN4, CNTN1, COL1A1, COL4A1, COX5A, CRIP2, CST3, CTXN1, DUT, EBNA1BP2, EIF4EBP1, EPHA4, EZR, FRMD6, FSCN1, FTL, FURIN, GABARAPL1, GADD45GIP1, GALNT18, GDF15, H1-10, H2AX, HMGA1, HMGB1, HMGB2, ID1, IER3, IGFBP5, JDP2, JUND, KLRK1, KRT17, LBH, LIMS3, LMCD1, LOXL4, LRFN1, LRIG3, LTBP1, LTBP2, MIF, MN1, MRPL41, MT1E, MT2A, MTHFD2, MTLN, NES, NOP58, NRP1, OAZ1, PA2G4, PABPC1, PCSK1N, PFN1, PLK2, PMEPA1, PSAT1, PSMA7, PTMA, PTMS, RGS16, RHOBTB3, RPE65, RPL13, RPL18A, RPL35, RPL41, RPS15, RPS17, RPS2, RPS21, RPS24, SERP1, SERPINE1, SLC12A7, SLC1A5, SLC2A12, SLIRP, SLITRK6, SMOC1, SNAPC1, SNRPG, TBCA, TGFBI, TGM2, THBS1, TIMP3, TMA7, TMSB10, TNC, TNFAIP6, TNNT2, TRAPPC5, TRIR, TUBA1A, UBA52, XAGE1B, ZMAT4

Column: NIHMS669420-supplement-4.docx-0-Gene
Genes (11): COL1A1, HMGA1, IGFBP5, LTBP1, LTBP2, PMEPA1, RPLP0, SERPINE1, TGFBI, TGM2, TIMP3
